Gene lists read by software from the paper's tables and supplementary files (Rummagene). Names were converted to human gene symbols, whatever the organism studied; row order is not kept.

Genes (16): TGFB1 IRF7 TNF AGT IFNG AHR IGF1 IFNA2 IL1B EDN1 STAT1 CR1L IL6 HIF1A STAT3 CEBPB
Column: v1.xml-Table_2-Upstream_Regulator

Genes (10): UGT2B15 CKAP5 DPEP1 NAT8 MEP1A UGT1A1 OAT GSTA2 DHDH CA13
Column: v1.xml-Table_3-Unnamed_1

Genes (7): S100A8 ACTA1 DUOX2 HP DNM1 GAL COL6A3
Column: v1.xml-Table_4-Genes

Genes (10): ALDH1A2 RBP1 DHRS11 ALDH1A1 DHRS4 BCO2 RDH13 ALDH1A3 RDH11 RBP4
Column: v1.xml-Table_5-Genes

Paper: PMC7541663
